Gene lists read by software from the paper's tables and supplementary files (Rummagene). Names were converted to human gene symbols, whatever the organism studied; row order is not kept.

Genes (24): HYKK SERPINA6 UGT8 ELOVL2 ACOT13 ENPP6 GLB1 AGXT2 ABCG8 SCD PYROXD2 KMO NAT8 GGT1 GCH1 SARDH SLC5A6 PAOX AQP10 UPP2 HMGCL PDZD2 HNMT PTER
Column: 12711_2026_1113_MOESM2_ESM.xlsx-Table_S4-Unnamed_13

Genes (8): GLB1 UGT8 GGT1 KMO PAOX DNER NAT8 PYROXD2
Column: 12711_2026_1113_MOESM2_ESM.xlsx-Table_S7-Unnamed_17

Paper: PMC13772500
